Paper: PMC7011064
Gene lists read by software from the paper's tables and supplementary files (Rummagene). Names were converted to human gene symbols, whatever the organism studied; row order is not kept.

Column: GHFBB-12-S130.nxml--Gene
Caption: Figure 2. Ten central nodes of the network have been determined and presented in **Table 1**  Top 10 hubs which are common with the 10 nodes based on closeness centrality; SRSF1, HNRNPA1, and HSP90AA1 are nodes that are common between top nodes based on four centrality parameters. HNRNPA2B1 is included in the hubs as well as the top nodes based on closeness centrality and stressSRSF1HNRNPA1HNRNPA2B1HNRNPDPRPF40AHNRNPRPCF11LSM8HNRNPDLHSP90AA1
Genes (10): HNRNPA1, HNRNPA2B1, HNRNPD, HNRNPDL, HNRNPR, HSP90AA1, LSM8, PCF11, PRPF40A, SRSF1
